Paper: PMC10768477
Source: Rummagene, which extracts columns of genes from supplementary tables. Genes are given as human symbols even where the study used another organism, and not in the table's order.

Column: 13062_2023_451_MOESM1_ESM.docx-0-GENE
Caption: to involve in accumulation of cellular damage and promote progression of MDS to AML [**1**]  Additional file 1: Supplementary data
Genes (8): BAX, BCL2, BRAF, CUL5, NEDD8, STK3, STK4, YAP1
